Paper: PMC4799872
Source: Rummagene, which extracts columns of genes from supplementary tables. Genes are given as human symbols even where the study used another organism, and not in the table's order.

Column: MGG3-4-143.nxml--Gene
Caption: Overall, clinically relevant CNVs were identified in 9 of 14**2**  CNV detection rate per gene and predicted outcomesGeneEMDGLALAMP2LMNAMYBPC3MYOZ2NEXNPKP2TAZTTN
Genes (7): PKP2, LMNA, MYOZ2, MYBPC3, TTN, NEXN, LAMP2
